Gene lists read by software from the paper's tables and supplementary files (Rummagene). Names were converted to human gene symbols, whatever the organism studied; row order is not kept.

Genes (5): BTC HYCC1 MCC NPC1 RTEL1
Column: 41522_2025_819_MOESM1_ESM.pdf-4-Unnamed_5

Paper: PMC12405452
